Source: Rummagene, which extracts columns of genes from supplementary tables. Genes are given as human symbols even where the study used another organism, and not in the table's order.

Genes (7): CD19, CD24, CD27, CD38, CR2, CXCR3, FAS
Column: v1.xml-Table_2-Specificity

Paper: PMC3199331
